Paper: PMC8539015
Source: Rummagene, which extracts columns of genes from supplementary tables. Genes are given as human symbols even where the study used another organism, and not in the table's order.

Column: ijms-22-11160.nxml--PROTEINS_UP-REPRESENTED_in_S_SEV_OSCC_FREE_vs
Caption: change (FC) ≥ 1.5 with BY p-value ≤ 0.05 (Table 5, Table 6 and **Table 7**)  Proteins specifically up-represented in S/SEV OSCC_LNMGene NameACTN1ACTR3ANXA3AZU1CA6CST5ELANEFCN1FTLGAPDHH2BC21KLK10KLK14LCN2LTA4HLTFMMP9MPOMYL6NUCB2PGLYRP1PI3PRB1PRR27PRTN3PSMA5PSMB2RETNRNASE3S100A12S100A9SCGB3A1SMR3BTIMP1TKTTMEM198VCP
Genes (43): GSTP1, KRT1, BPIFB2, A2ML1, DPP4, FABP5, PAM, GLRX, SERPINB5, TFF3, CSTB, ZG16B, C6orf58, KLK1, CD59, ARHGDIB, DSG3, KLK11, ERO1A, FCGBP, KRT9, SPRR3, PFN1, EZR, RAP1A, B4GALT1, PIGR, IL36A, SERPINB13, PRDX6, MUC7, GDI2, YWHAZ, KRT10, PROM1, PRDX1, SERPINB3, TXN, MUC5B, PDCD6IP, CEACAM1, MIF, MUC16

Column: ijms-22-11160.nxml--PROTEINS_UP-REPRESENTED_in_S_SEV_OSCC_NLNM_vs
Genes (37): GAPDH, CA6, PRR27, KLK14, PRB1, FCN1, SMR3B, ELANE, TMEM198, PSMA5, H2BC21, ANXA3, MPO, NUCB2, FTL, S100A9, MMP9, PGLYRP1, MYL6, CST5, S100A12, RETN, VCP, LCN2, ACTN1, SCGB3A1, TKT, ACTR3, PRTN3, PSMB2, PI3, KLK10, RNASE3, LTF, LTA4H, TIMP1, AZU1
